Gene lists read by software from the paper's tables and supplementary files (Rummagene). Names were converted to human gene symbols, whatever the organism studied; row order is not kept.

Genes (43): ASXL1 ASXL2 BCOR BCORL1 BRCC3 CEBPA CREBBP CTCF CUX1 DNMT3A EP300 ETV6 EZH2 GATA1 GATA2 GATA3 GNB1 IDH2 IKZF2 IKZF3 JAK2 KDM6A MPL NF1 PDS5B PHIP PPM1D PRPF40B PTEN RAD21 RUNX1 SETD2 SETDB1 SF1 SF3A1 SF3B1 SMC3 SRSF2 STAG1 STAG2 TET2 TP53 ZRSR2
Column: 13073_2025_1531_MOESM2_ESM.xlsx-Sheet1-Gene

Paper: PMC12376346
